Paper: PMC6031651 (part 1 of 2)
Source: Rummagene, which extracts columns of genes from supplementary tables. Genes are given as human symbols even where the study used another organism, and not in the table's order.

Column: 41467_2018_5010_MOESM7_ESM.xlsx-XPC-negatively_regulated_ATRA-Gene_ID
Caption: transcriptional impact of the DNA repair factor XPC. Since XPC is not involved in TC-NER2**5**  Supplementary Data 5
Genes (722): ABAT, ABCA1, ABCC9, ABCD2, ABTB2, ACP6, ACSM3, ACSS3, ACVR1C, ACYP2, ADAM19, ADAM22, ADAM23, ADAMTS10, ADAMTS18, ADAMTS3, ADD2, ADGRG1, ADGRG2, ADGRL2, ADM2, ADRA1B, AGBL2, AK5, AKR1C1, ALDH1A2, ALDH2, ALKBH8, ALPK2, AMIGO1, AMPD3, AMY2B, ANGPT1, ANK3, ANKFN1, ANKRD1, ANKRD29, ANKRD31, ANKRD6, ANXA3, AOC2, AOC3, APBB1IP, APLF, ARFGEF3, ARHGAP22, ARHGAP28, ARHGAP32, ARHGAP6, ARHGDIB, ARHGEF10, ARHGEF26, ARHGEF3, ARHGEF4, ARMCX2, ASNS, ASPRV1, ATP6V1E2, ATP7B, AZIN2, B3GALT1, BAALC, BCO2, BEND4, BEST1, BEX2, BEX4, BFSP1, BHLHE41, BMERB1, BMP6, BOC, BST1, BTBD19, BTC, BTG4, C10orf143, C2, C2orf72, C3orf70, C6orf141, CACHD1, CACNG8, CALHM5, CAMK4, CAPRIN2, CARMIL3, CATSPERE, CBR1, CCDC169, CCDC180, CCDC30, CCDC69, CCDC8, CCDC91, CCL28, CCNA1, CCT6B, CD40, CDCP1, CDH26, CDK14, CDO1, CDYL2, CEACAM19, CEBPB, CENPV, CEP68, CES3, CFAP263, CFAP36, CFAP43, CFAP53, CFAP58, CFAP70, CFAP91, CGREF1, CHAC2, CHD5, CHD7, CHGB, CHMP4C, CHRDL1, CHST11, CHST2, CHST6, CIITA, CLCA2, CLEC2B, CLGN, CLHC1, CLIP3, CLMN, CLYBL, COBLL1, COL13A1, COLGALT2, COLQ, CORO2B, CPEB1, CPT1A, CRACD, CRISPLD1, CRYBB2, CSRNP3, CTDSPL, CTH, CTSB, CTTNBP2, CYFIP2, CYP11A1, CYP27C1, CYP2R1, CYP39A1, DACT1, DCLK1, DCN, DCST2, DDB2, DDIT4, DENND2C, DLL3, DLX2, DMGDH, DNAH1, DNAH14, DNAH7, DNAJC12, DNHD1, DNM3, DOCK4, DPEP2NB, DTNA, DYNC2LI1, DYSF, ECM2, EDIL3, EEPD1, EGLN3, EHD3, ELMOD1, EMB, EMC10, EML6, ENDOD1, ENHO, ENOSF1, EPAS1, EPG5, EPHB2, ERBIN, ERICH1, ERICH2, ESAM, ESM1, ESRP1, ESRP2, ESYT3, ETV6, EXO5, EYA4, EYS, EZH1, F8, FABP4, FAM133A, FAM13A, FAM153A, FAM169A, FAM221A, FAM86B1, FAM89A, FANCF, FBXO16, FBXO25, FBXO27, FCRLB, FER1L5, FGF13, FHOD3, FLG, FMN1, FOXG1, FREM2, FRY, FTCDNL1, FUT4, FZD3, G0S2, GALNT12, GALNT16, GAP43, GAREM1, GCNT4, GDF6, GDNF, GEM, GFPT2, GGACT, GJB3, GLYATL1, GNAL, GNG11, GOLGA7B, GPR35, GPR75, GPSM3, GPT2, GRB10, GRIN2A, GRIN2C, GRIN2D, GRIP1, GSPT2, GSTM4, GTF2H2, GYPE, GYS2, HAAO, HBE1, HECW1, HERPUD1, HFM1, HLA-DPA1, HLA-DPB1, HMCN1, HOMER1, HOMER2, HOXA10, HOXA2, HOXA3, HOXA5, HOXA7, HOXA9, HOXB8, HOXB9, HOXD13, HSD11B1, HSD17B1, HSD17B8, HTATIP2, HTR7, HYDIN, IFFO2, IFT52, IGSF10, IGSF3, IL13RA2, IL17RD, IL18, IL18R1, IL20RB, IL21R, IL22RA1, IL31RA, IL33R, IL7, INHBB, INHBE, INTS6L, IRF6, ITGA1, ITGA11, ITGA2, ITPR1, ITPRIP, JAK3, JMY, JPH1, KALRN, KCNAB2, KCNB1, KCNC4, KCNG1, KCNG3, KCNIP3, KCNJ12, KCNJ8, KCNMB4, KCNS1, KDR, KIAA1549L, KRT18, KSR1, LARGE1, LBH, LBP, LBX2, LCA5L, LCP1, LGALS4, LGALSL, LGR4, LIN28B, LIN7A, LMO4, LONRF1, LONRF3, LOXL3, LPCAT2, LRCH2, LRIT3, LRRC17, LRRC36, LRRC63, LRRC71, LRRC8B, LRRC8C, LRRIQ1, LRRK2, LURAP1L, LXN, LYN, LYPD1, LYRM1, LYSMD2, MACROD2, MACROH2A2, MAGEC1, MAGEC2, MAL2, MAN1A1, MAN1C1, MANEAL, MANSC1, MAP1LC3A, MAP2, MAP3K15, MAP3K7CL, MAP6, MAPK8IP2, MARCHF1, MARK1, MAST4, MCIDAS, MCOLN2, MCOLN3, MCTP1, MECOM, MEI1, MERTK, MGAT4A, MID2, MKRN3, MKX, MLLT3, MLPH, MME, MMP24, MROH8, MRPL35, MSH4, MSRA, MT1X, MTHFD2, MTIF2, MTSS1, MTUS1, MUC20, MYEF2, MYH15, MYH3, MYOM2, NALF1, NAT2, NCR3LG1, NDNF, NEGR1, NEIL2, NEK11, NETO2, NEUROD1, NFXL1, NHLH2, NHSL2, NIPAL4, NKAIN2, NKX6-1, NLRP14, NLRP2, NMU, NNMT, NOB1, NOMO3, NPIPB5, NPL, NR5A2, NRG2, NSUN5, NTM, NUDT7, NUP210, NUP62CL, OR51B5, ORAI3, P2RY1, PABPC1L, PADI1, PAGE1, PAIP2B, PAK3, PALD1, PAPPA2, PARD6A, PATE2, PCDHB15, PCDHGA7, PCOLCE2, PCSK1, PCYT1B, PDE11A, PDE2A, PDE4D, PDE5A, PDE8B, PDGFRL, PDK3, PDK4, PEG10, PELI2, PELO, PEX5L, PHF3, PI15, PKIA, PLA2G4C, PLAAT1, PLCH1, PLCL1, PLCL2, PLEKHG5, PLK2, PLPP2, POLN, POU2F2, PPFIA2, PPFIBP2, PPIL6, PPM1E, PPM1L, PPP1R9A, PPP2R2B, PPP4R4, PRKAR2B, PRKCE, PRKCH, PRKCZ, PRKD1, PROM1, PRPH, PRRG4, PRRT1, PSD3, PSTPIP2, PTPN22, PTPRO, PTX3, RAB27B, RAB39B, RABL2A, RAD21L1, RASGRP1, RBKS, RCAN1, REPS2, RFX8, RGPD8, RGS17, RIMS1, RIMS4, RLN1, RLN2, RNF112, RNF152, RPS6KA6, RRAGD, RTL5, RTN4, RUNDC3B, RUNX3, S1PR1, SACK1B, SAMD14, SAPCD1, SCAND3, SCG5, SCN2A, SCN3A, SCN3B, SCN5A, SCN9A, SCUBE3, SEC11C, SEPTIN3, SERF1B, SERPINA1, SERPINB7, SERPINE2, SERPINI1, SESN2, SGCE, SGK1, SGTB, SH3BGR, SH3BGRL2, SHC3, SINHCAF, SKAP2, SLAIN1, SLC10A4, SLC16A10, SLC1A1, SLC1A3, SLC1A4, SLC22A15, SLC25A27, SLC26A4, SLC27A5, SLC29A2, SLC29A3, SLC2A10, SLC2A13, SLC30A3, SLC35E2B, SLC37A2, SLC39A8, SLC46A1, SLC6A15, SLC6A17, SLC6A6, SLC7A2, SLC9A9, SLCO1A2, SLCO4A1, SNAP25, SNCA, SNCB, SNPH, SNX18, SOBP, SORCS2, SORL1, SP140, SPATA4, SPECC1, SPIB, SPP1, SPR, SSTR1, ST6GAL1, ST6GALNAC3, ST8SIA6, STEAP1, STEAP2, STK32A, STK33, STX3, STXBP2, SVIP, SYBU, SYCE2, SYNJ2, SYPL2, SYT14, TBX6, TCEA3, TCF24, TCF4, TCP10L, TDO2, TDRD6, TDRP, TENM2, TERB1, TEX14, TEX15, TFAP4, TGFA, TGM2, THBS4, TIE1, TIMP4, TLE3, TLR6, TLX2, TMC7, TMEM117, TMEM132D, TMEM156, TMEM171, TMEM220, TMEM35A, TMEM38A, TMEM51, TMOD2, TNFRSF25, TOX2, TPD52, TPH1, TRAM1L1, TRIB3, TRIM63, TRIM9, TRMT9B, TRPC3, TSC22D3, TSLP, TSNAXIP1, TSPAN1, TSPAN19, TTC12, TTC7A, TTLL13, TTLL3, TUB, TUBB4A, TUBE1, UBE4B, UGT3A2, UNC5CL, VAV1, VILL, VLDLR, VSIG10L, VSTM1, WDR72, WNK3, WNK4, WNT16, WT1, XKR6, ZBBX, ZBTB10, ZBTB8B, ZCWPW1, ZDHHC1, ZDHHC11, ZFP2, ZFP28, ZFP36L2, ZIC5, ZIK1, ZNF10, ZNF132, ZNF135, ZNF140, ZNF141, ZNF239, ZNF30, ZNF32, ZNF320, ZNF391, ZNF396, ZNF429, ZNF43, ZNF439, ZNF470, ZNF485, ZNF486, ZNF491, ZNF550, ZNF569, ZNF570, ZNF573, ZNF582, ZNF607, ZNF676, ZNF681, ZNF697, ZNF701, ZNF711, ZNF737, ZNF761, ZNF793, ZNF844, ZNF845, ZNF846, ZNF891, ZNF90, ZNF93, ZSCAN18, ZSWIM5

Column: 41467_2018_5010_MOESM7_ESM.xlsx-XPC-negatively_regulated_ATRA-Gene_name
Caption: transcriptional impact of the DNA repair factor XPC. Since XPC is not involved in TC-NER2**5**  Supplementary Data 5
Genes (727): ABAT, ABCA1, ABCC9, ABCD2, ABTB2, ACP6, ACSM3, ACSS3, ACVR1C, ACYP2, ADAM19, ADAM22, ADAM23, ADAMTS10, ADAMTS18, ADAMTS3, ADD2, ADGRG1, ADGRG2, ADGRL2, ADM2, ADRA1B, AGBL2, AK5, AKR1C1, ALDH1A2, ALDH2, ALKBH8, ALPK2, AMIGO1, AMPD3, AMY2B, ANGPT1, ANK3, ANKFN1, ANKRD1, ANKRD29, ANKRD31, ANKRD6, ANXA3, AOC2, AOC3, APBB1IP, APLF, ARFGEF3, ARHGAP22, ARHGAP28, ARHGAP32, ARHGAP6, ARHGDIB, ARHGEF10, ARHGEF26, ARHGEF3, ARHGEF4, ARMCX2, ASNS, ASPRV1, ATP6V1E2, ATP7B, B3GALT1, BAALC, BCO2, BEND4, BEST1, BEX2, BEX4, BFSP1, BHLHE41, BMERB1, BMP6, BOC, BST1, BTBD19, BTC, BTG4, C10orf143, C2, C2orf72, C3orf70, C6orf141, CACHD1, CACNG8, CALHM5, CAMK4, CAPRIN2, CARMIL3, CATSPERE, CBR1, CC2D2B, CCDC169, CCDC180, CCDC30, CCDC69, CCDC8, CCDC91, CCL28, CCNA1, CCT6B, CD40, CDCP1, CDH26, CDK14, CDO1, CDYL2, CEACAM19, CEBPB, CENPV, CEP68, CES3, CFAP263, CFAP36, CFAP43, CFAP53, CFAP58, CFAP70, CFAP91, CGREF1, CHAC2, CHD5, CHD7, CHGB, CHMP4C, CHRDL1, CHST11, CHST2, CHST6, CIITA, CLCA2, CLEC2B, CLGN, CLHC1, CLIP3, CLMN, CLYBL, COBLL1, COL13A1, COLGALT2, COLQ, CORO2B, CPEB1, CPT1A, CRACD, CRISPLD1, CRYBB2, CSRNP3, CTDSPL, CTH, CTSB, CTTNBP2, CYFIP2, CYP11A1, CYP27C1, CYP2R1, CYP39A1, DACT1, DCLK1, DCN, DCST2, DDB2, DDIT4, DENND2C, DLL3, DLX2, DMGDH, DNAH1, DNAH14, DNAH7, DNAJC12, DNHD1, DNM3, DOCK4, DPEP2NB, DTNA, DYNC2LI1, DYSF, ECM2, EDIL3, EEPD1, EGLN3, EHD3, ELMOD1, EMB, EMC10, EML6, ENDOD1, ENHO, ENOSF1, EPAS1, EPG5, EPHB2, ERBIN, ERICH1, ERICH2, ESAM, ESM1, ESRP1, ESRP2, ESYT3, ETV6, EXO5, EYA4, EYS, EZH1, F8, FABP4, FAM133A, FAM13A, FAM153A, FAM169A, FAM221A, FAM86B1, FAM89A, FANCF, FBXO16, FBXO25, FBXO27, FCRLB, FER1L5, FGF13, FHOD3, FLG, FMN1, FOXG1, FREM2, FRY, FTCDNL1, FUT4, FZD3, G0S2, GALNT12, GALNT16, GAP43, GAREM1, GCNT4, GDF6, GDNF, GEM, GFPT2, GGACT, GJB3, GLYATL1, GNAL, GNG11, GOLGA7B, GPR35, GPR75, GPSM3, GPT2, GRB10, GRIN2A, GRIN2C, GRIN2D, GRIP1, GSPT2, GSTM4, GTF2H2, GYPE, GYS2, HAAO, HBE1, HECW1, HERPUD1, HFM1, HLA-DPA1, HLA-DPB1, HMCN1, HOMER1, HOMER2, HOXA10, HOXA2, HOXA3, HOXA5, HOXA7, HOXA9, HOXB8, HOXB9, HOXD13, HSD11B1, HSD17B1, HSD17B8, HTATIP2, HTR7, HYDIN, IFFO2, IFT52, IGSF10, IGSF3, IL13RA2, IL17RD, IL18, IL18R1, IL20RB, IL21R, IL22RA1, IL31RA, IL33R, IL7, INHBB, INHBE, INTS6L, IRF6, ITGA1, ITGA11, ITGA2, ITPR1, ITPRIP, JAK3, JMY, JPH1, KALRN, KCNAB2, KCNB1, KCNC4, KCNG1, KCNG3, KCNIP3, KCNJ12, KCNJ8, KCNMB4, KCNS1, KDR, KIAA1549L, KRT18, KSR1, LARGE1, LBH, LBP, LBX2, LCA5L, LCP1, LGALS4, LGALSL, LGR4, LIN28B, LIN7A, LMO4, LONRF1, LONRF3, LOXL3, LPCAT2, LRCH2, LRIT3, LRRC17, LRRC36, LRRC63, LRRC71, LRRC8B, LRRC8C, LRRIQ1, LRRK2, LURAP1L, LXN, LYN, LYPD1, LYRM1, LYSMD2, MACROD2, MACROH2A2, MAGEC1, MAGEC2, MAL2, MAN1A1, MAN1C1, MANEAL, MANSC1, MAP1LC3A, MAP2, MAP3K15, MAP3K7CL, MAP6, MAPK8IP2, MARCHF1, MARK1, MAST4, MCIDAS, MCOLN2, MCOLN3, MCTP1, MECOM, MEI1, MERTK, MGAT4A, MID2, MKRN3, MKX, MLLT3, MLPH, MME, MMP24, MROH8, MRPL35, MSH4, MSRA, MT1X, MTHFD2, MTIF2, MTSS1, MTUS1, MUC20, MYEF2, MYH15, MYH3, MYOM2, NALF1, NAT2, NCR3LG1, NDNF, NEGR1, NEIL2, NEK11, NETO2, NEUROD1, NFXL1, NHLH2, NHSL2, NIPAL4, NKAIN2, NKX6-1, NLRP14, NLRP2, NMU, NNMT, NOB1, NOMO3, NPIPB5, NPL, NR5A2, NRG2, NSUN5, NTM, NUDT7, NUP210, NUP62CL, ORAI3, P2RY1, PABPC1L, PADI1, PAGE1, PAIP2B, PAK3, PALD1, PALM2AKAP2, PAPPA2, PARD6A, PATE2, PCDHB15, PCDHGA7, PCOLCE2, PCSK1, PCYT1B, PDE11A, PDE2A, PDE4D, PDE5A, PDE8B, PDGFRL, PDK3, PDK4, PEG10, PELI2, PELO, PEX5L, PHF3, PI15, PKIA, PLA2G4C, PLAAT1, PLCH1, PLCL1, PLCL2, PLEKHG5, PLK2, PLPP2, POLN, POU2F2, PPFIA2, PPFIBP2, PPIL6, PPM1E, PPM1L, PPP1R9A, PPP2R2B, PPP4R4, PRKAR2B, PRKCE, PRKCH, PRKCZ, PRKD1, PROM1, PRPH, PRRG4, PRRT1, PSD3, PSTPIP2, PTPN22, PTPRO, PTX3, RAB27B, RAB39B, RABL2A, RAD21L1, RASGRP1, RBKS, RCAN1, RDM1, REPS2, RFX8, RGPD8, RGS17, RIMS1, RIMS4, RLN1, RLN2, RNF112, RNF152, RPS6KA6, RRAGD, RRM2, RTL5, RTN4, RUNDC3B, RUNX3, S1PR1, SACK1B, SAMD14, SAPCD1, SCAND3, SCG5, SCN2A, SCN3A, SCN3B, SCN5A, SCN9A, SCUBE3, SEC11C, SERF1B, SERPINA1, SERPINB7, SERPINE2, SERPINI1, SESN2, SGCE, SGK1, SGTB, SH3BGR, SH3BGRL2, SHC3, SINHCAF, SKAP2, SLAIN1, SLC10A4, SLC16A10, SLC1A1, SLC1A3, SLC1A4, SLC22A15, SLC25A27, SLC26A4, SLC27A5, SLC29A2, SLC29A3, SLC2A10, SLC2A13, SLC30A3, SLC35E2B, SLC37A2, SLC39A8, SLC46A1, SLC6A15, SLC6A17, SLC6A6, SLC7A2, SLC9A9, SLCO1A2, SLCO4A1, SNAP25, SNCA, SNCB, SNPH, SNX18, SOBP, SORCS2, SORL1, SP140, SPATA4, SPECC1, SPIB, SPMAP1, SPP1, SPR, SRCIN1, SRSF8, SSTR1, ST6GAL1, ST6GALNAC3, ST8SIA6, STEAP1, STEAP2, STK32A, STK33, STX3, STXBP2, SVIP, SYBU, SYCE2, SYNJ2, SYPL2, SYT14, TBX6, TCEA3, TCF24, TCF4, TCP10L, TDO2, TDRD6, TDRP, TENM2, TERB1, TEX14, TEX15, TFAP4, TGFA, TGM2, THBS4, TIE1, TIMP4, TLE3, TLR6, TLX2, TMC7, TMEM117, TMEM132D, TMEM156, TMEM171, TMEM220, TMEM35A, TMEM38A, TMEM51, TMOD2, TNFRSF25, TOX2, TPD52, TPH1, TRAM1L1, TRIB3, TRIM63, TRIM9, TRMT9B, TRPC3, TSC22D3, TSLP, TSNAXIP1, TSPAN1, TSPAN19, TTC12, TTC7A, TTLL13, TTLL3, TUB, TUBB4A, TUBE1, TXNIP, UBE4B, UGT3A2, UNC5CL, VAV1, VILL, VLDLR, VSIG10L, VSTM1, WDR72, WNK3, WNK4, WNT16, WT1, XKR6, ZBBX, ZBTB10, ZBTB8B, ZCWPW1, ZDHHC1, ZDHHC11, ZFP2, ZFP28, ZFP36L2, ZIC5, ZIK1, ZNF10, ZNF132, ZNF135, ZNF140, ZNF141, ZNF239, ZNF30, ZNF32, ZNF320, ZNF391, ZNF396, ZNF429, ZNF43, ZNF439, ZNF470, ZNF485, ZNF486, ZNF491, ZNF550, ZNF569, ZNF570, ZNF573, ZNF582, ZNF607, ZNF676, ZNF681, ZNF697, ZNF701, ZNF711, ZNF737, ZNF761, ZNF793, ZNF844, ZNF845, ZNF846, ZNF891, ZNF90, ZNF93, ZSCAN18, ZSWIM5

Column: 41467_2018_5010_MOESM7_ESM.xlsx-XPC-positively_regulated_ATRA-Gene_ID
Caption: transcriptional impact of the DNA repair factor XPC. Since XPC is not involved in TC-NER2**5**  Supplementary Data 5
Genes (668): ABCG2, ABLIM1, ACKR3, ACTC1, ADAM12, ADAM21, ADAM28, ADAM32, ADAM33, ADAM9, ADAMTS15, ADAMTS4, ADAMTS5, ADGB, ADGRE1, ADGRL3, ADNP2, AFAP1L1, AGPAT4, AGTR1, AIF1L, ALDH1L1, ANK1, ANKRD30B, ANO3, ANXA10, AP5B1, APOBEC3G, APOL1, APOL3, AQP3, ARHGAP42, ARHGEF40, ARL10, ARL17B, ARL4D, ARNT2, ARRB1, ARSD, ASH2L, ATOH8, ATP1B2, ATP6V0A4, ATP6V1G3, ATP8B3, ATP9B, B4GALNT1, BCL11B, BDKRB1, BEX1, BGN, BICDL1, BIRC5, BMP4, BRF2, BST2, C10orf105, C10orf67, C10orf90, C14orf132, C16orf95, C1orf54, C4orf54, C9orf72, CA12, CA9, CABYR, CADM1, CARD6, CASP10, CAVIN2, CCDC149, CCDC190, CCDC25, CCR4, CD33, CD34, CD36, CD83, CDCA2, CDH10, CDH4, CDH5, CDK18, CDKL2, CELF2, CELSR1, CFAP299, CFAP47, CHAMP1, CHFR, CHMP7, CHODL, CHPF2, CHRM3, CLDN7, CLEC11A, CLTRN, CNKSR3, CNN1, CNTN5, COCH, COL1A2, COL3A1, COL4A4, COL5A1, COL5A3, COL6A3, COL8A1, CPEB4, CPLX1, CPQ, CPS1, CREB3L2, CREB5, CRHBP, CRYAB, CSMD3, CTDP1, CTNNA3, CTSF, CTSK, CTSO, CTSS, CXCL1, CXCL8, CYB561, CYP1A1, CYP1A2, CYP1B1, DCAKD, DCT, DCTN6, DDHD2, DDO, DDX60, DGKB, DGKI, DHRS2, DIO2, DIPK1B, DLL1, DMKN, DNAH3, DNAJC15, DNM1, DOCK2, DPYSL3, DSC2, DSP, DTX3L, DUSP10, DUSP4, DYNLT5, EBF1, EBF2, ECSCR, EDARADD, EFEMP1, EFNA1, EFNA5, EFNB3, ELAVL2, ELOVL3, EMILIN1, ENDOU, ENPP2, EPB41L4B, EPGN, EPHA3, EPHA5, EPHA6, EPHX1, EPSTI1, EREG, ERICH5, ERLIN2, ERMP1, ERV3-1, ESCO2, F2RL2, FAM107A, FAM180A, FARP2, FAT3, FBLN5, FBLN7, FBN1, FBXO32, FBXO36, FCGRT, FDPS, FGFR3, FHL1, FILIP1, FLRT2, FLT1, FMO5, FN1, FN3KRP, FNDC4, FNTA, FOXF1, FOXL2, FOXL2NB, FOXN3, FRMD4B, FRMPD4, FRZB, FUT1, FZD4, GABRA3, GABRE, GALNT5, GALNTL6, GASK1B, GCHFR, GCKR, GCNT1, GCNT2, GIMAP2, GJA1, GLIPR2, GLP2R, GMPR, GNAZ, GNG4, GNRH1, GOLGA7, GPAT4, GPM6A, GPR156, GPR17, GPR183, GPR37, GPR4, GPRASP2, GPX7, GREM1, GRHL3, GRIA4, GRIK2, GSDMD, GSTM2, GUCY1B1, H1-0, H2BC21, HAP1, HAS2, HBD, HCN2, HERC5, HERC6, HGSNAT, HLF, HMBOX1, HMGCS1, HNMT, HOOK3, HPSE, HR, HSPA2, HSPB6, HSPB8, HTRA1, ICAM1, ID2, IDI1, IFI27, IFI44, IFI44L, IFI6, IFIH1, IFIT1, IGFBP7, IKZF2, IL17D, IL1A, IL1B, IL1RAPL2, IL32, IL6, IMPG2, INA, INHBA, INSIG1, INTS9, IP6K3, ITIH3, ITPKB, JPT1, KANK1, KASH5, KAT6A, KBTBD11, KCND2, KCNJ6, KCNT2, KCTD12, KCTD9, KIF13B, KIF20A, KIT, KLF11, KLF13, KLHDC8B, KMT2C, KRABD5, KRT9, KYNU, LAMA1, LAMA2, LAMA4, LCTL, LDB2, LEF1, LEPROTL1, LGI2, LHX2, LHX9, LIMS2, LINC02798, LIPH, LMX1B, LOC124903372, LOXL4, LPAR5, LRATD1, LRATD2, LRIG1, LRP4, LRRC15, LRRC2, LRRC32, LRRC34, LRRC37A2, LRRC7, LRRC75A, LSM1, LUM, LUZP2, LVRN, LY6G5C, LZTS1, MAGEE1, MAK16, MAP1A, MAP3K8, MAP7, MAPT, MARCHF10, MATN2, MBD5, MBOAT1, MBP, MC4R, MC5R, MCF2L2, MED20, MEIOC, MEX3A, MFAP3L, MFAP4, MGAM, MMP19, MOXD1, MPV17L, MPZL3, MRAS, MSMO1, MSTN, MSX2, MT1E, MX2, MYH2, MYLK, MYO7B, MYT1, NANOS1, NAP1L5, NCAM2, NCAPG2, NCK2, NDRG1, NDRG2, NEO1, NEURL1B, NFATC2, NFIA, NGFR, NHLRC1, NKX2-2, NLGN1, NMB, NNT, NPAS2, NPY1R, NR4A3, NRK, NRN1, NRXN3, NTNG1, NXF3, NXNL2, NYNRIN, OAS1, OAS2, OAS3, OASL, OCIAD2, OSBPL10, OTUD7A, P2RX7, P4HA3, PABPC4L, PAG1, PALM3, PALMD, PAPLN, PAQR8, PARP12, PARP14, PARP9, PBK, PBX1, PCDH10, PCDH15, PCDH18, PCDHB10, PCDHB13, PCDHB14, PCDHB2, PCDHB3, PCDHB7, PCDHB8, PCDHB9, PCDHGA12, PCDHGB2, PCDHGB3, PCDHGB7, PCSK9, PDE7B, PDGFC, PDGFD, PDLIM3, PDZD2, PGF, PHF21B, PHKA1, PIANP, PID1, PIEZO2, PITX2, PKNOX2, PKP2, PLA2R1, PLAAT4, PLCB1, PLEKHG4B, PLEKHG7, PLEKHS1, PLP1, PLPPR4, PLPPR5, PMEPA1, PMP22, PNMA2, POLH, POMK, POTEC, POU3F1, POU3F2, PPM1K, PPP1R1C, PPP1R3G, PPP2CB, PPP2R2A, PRDM1, PRKG1, PRSS12, PRSS23, PRSS3, PRTFDC1, PRUNE2, PSG1, PSG5, PSMG2, PTGFRN, PTGR3, PTGS1, PTGS2, PTK7, PTN, RAB11FIP1, RAB20, RAB30, RAB38, RAB39A, RAB3D, RAB6B, RABL3, RAET1E, RAET1G, RAP1GAP2, RASGRP3, RASL11B, RBFA, RBM24, RBP7, RBPMS, RCHY1, RETREG1, RGCC, RGS5, RHBDL2, RHOJ, RIGI, RNF157, ROBO1, ROR1, RSAD2, RTL8B, RTP4, RUNX1T1, RYR2, S1PR5, SACK1H, SALL2, SAMD9L, SARDH, SBSPON, SCG2, SCIN, SDC2, SDK1, SEC14L6, SEMA3E, SEMA5A, SEMA6A, SEPTIN4, SERPINB2, SERPINF1, SERPING1, SEZ6, SH3RF3, SH3TC2, SHISA2, SHROOM2, SHROOM3, SIPA1L2, SKAP1, SLC16A14, SLC16A4, SLC16A6, SLC16A9, SLC2A5, SLC38A4, SLC40A1, SMARCD3, SMIM19, SMPDL3B, SNTB1, SOX4, SP6, SPOCK1, SPOCK3, SPTLC3, SQOR, ST3GAL1, ST6GALNAC2, ST6GALNAC5, STAP2, STAT5A, STIP1, STK32B, STON2, STOX2, STX11, STXBP6, SULT1A1, SYCP2L, SYNPO2, TAS2R10, TBX15, TCAF1, TCF7, TEK, TENT5A, TEX19, TFR2, TGFBI, TGFBR2, THRB, THSD7B, TIMP2, TIMP3, TIPE2, TLL1, TLR3, TLR4, TM2D2, TMC6, TMEM130, TMEM140, TMEM229B, TMEM244, TMEM255A, TMEM47, TMEM81, TMPRSS15, TMSB15A, TMT1A, TNFAIP2, TNFSF12, TNFSF18, TOX, TP73, TRANK1, TRERF1, TRIM22, TRIM61, TRIML2, TSPAN12, TSPAN13, TTC39A, TTC9, TTI2, TTLL6, TUBA4A, TUBB2B, TWIST1, TWIST2, TXNL4A, UBXN8, ULK2, VCAM1, VEGFB, VGLL2, VWF, WIPF1, WNT5A, WWC3, XAF1, XIRP2, XPC, XPO4, XPO7, ZC4H2, ZFP92, ZKSCAN7, ZNF185, ZNF236, ZNF256, ZNF395, ZNF418, ZNF519, ZNF521, ZNF525, ZNF585A, ZNF597, ZNF608, ZNF610, ZNF662, ZNF71, ZNF778, ZNF813, ZNF860, ZNF880

Column: 41467_2018_5010_MOESM7_ESM.xlsx-XPC-positively_regulated_ATRA-Gene_name
Caption: transcriptional impact of the DNA repair factor XPC. Since XPC is not involved in TC-NER2**5**  Supplementary Data 5
Genes (677): ABCG2, ABLIM1, ACKR3, ACTC1, ADAM12, ADAM21, ADAM28, ADAM32, ADAM33, ADAM9, ADAMTS15, ADAMTS4, ADAMTS5, ADGB, ADGRE1, ADGRL3, ADNP2, AFAP1L1, AGPAT4, AGTR1, AIF1L, ALDH1L1, ANK1, ANKRD30B, ANO3, ANXA10, AP5B1, APOBEC3G, APOL1, APOL3, AQP3, ARHGAP42, ARHGEF40, ARL10, ARL17B, ARL4D, ARNT2, ARRB1, ARSD, ASH2L, ATOH8, ATP1B2, ATP6V0A4, ATP6V1G3, ATP8B3, ATP9B, B4GALNT1, BCL11B, BDKRB1, BEX1, BGN, BICDL1, BIRC5, BMP4, BRF2, BST2, C10orf105, C10orf67, C10orf90, C14orf132, C16orf95, C1orf54, C9orf72, CA12, CA9, CABYR, CADM1, CARD6, CASP10, CAVIN2, CCDC149, CCDC190, CCDC25, CCR4, CD33, CD34, CD36, CD83, CDCA2, CDH10, CDH4, CDH5, CDK18, CDKL2, CELF2, CELSR1, CFAP299, CFAP47, CHAMP1, CHFR, CHMP7, CHODL, CHPF2, CHRM3, CLDN7, CLEC11A, CLTRN, CNKSR3, CNN1, CNTN5, COCH, COL1A2, COL3A1, COL4A4, COL5A1, COL5A3, COL6A3, COL8A1, CPEB4, CPLX1, CPQ, CPS1, CREB3L2, CREB5, CRHBP, CRYAB, CSMD3, CTDP1, CTNNA3, CTSF, CTSK, CTSO, CTSS, CXCL1, CXCL8, CYB561, CYP1A1, CYP1A2, CYP1B1, DACH1, DCAKD, DCT, DCTN6, DDHD2, DDO, DDX60, DGKB, DGKI, DHRS2, DIO2, DIPK1B, DLL1, DMKN, DNAH3, DNAJC15, DNM1, DOCK2, DPYSL3, DSC2, DSP, DTX3L, DUSP10, DUSP4, DYNLT5, EBF1, EBF2, ECSCR, EDARADD, EFEMP1, EFNA1, EFNA5, EFNB3, ELAVL2, ELOVL3, EMILIN1, ENDOU, ENPP2, EPB41L4B, EPGN, EPHA3, EPHA5, EPHA6, EPHX1, EPSTI1, EREG, ERICH5, ERLIN2, ERMP1, ERV3-1, ESCO2, F2RL2, FAM107A, FAM180A, FARP2, FAT3, FBLN5, FBLN7, FBN1, FBXO32, FBXO36, FCGRT, FDPS, FGFR3, FHL1, FILIP1, FLRT2, FLT1, FMO5, FN1, FN3KRP, FNDC4, FNTA, FOXF1, FOXL2, FOXL2NB, FOXN3, FRMD4B, FRMPD4, FRZB, FUT1, FZD4, GABRA3, GABRE, GABRQ, GALNT5, GALNTL6, GASK1B, GCHFR, GCKR, GCNT1, GCNT2, GIMAP2, GJA1, GLIPR2, GLP2R, GMPR, GNAZ, GNG4, GNRH1, GOLGA7, GPAT4, GPM6A, GPR156, GPR17, GPR183, GPR37, GPR4, GPRASP2, GPX7, GREM1, GRHL3, GRIA4, GRIK2, GSDMD, GSTM2, GUCY1B1, H1-0, H2BC21, HAP1, HAS2, HBD, HCN2, HERC5, HERC6, HGSNAT, HLF, HMBOX1, HMGCS1, HNMT, HOOK3, HPSE, HR, HSPA2, HSPB6, HSPB8, HTRA1, ICAM1, ID2, IDI1, IFI27, IFI44, IFI44L, IFI6, IFIH1, IFIT1, IGFBP7, IKZF2, IL17D, IL1A, IL1B, IL1RAPL2, IL32, IL6, IMPG2, INA, INHBA, INSIG1, INTS9, IP6K3, ITIH3, ITPKB, JPT1, KANK1, KASH5, KAT6A, KBTBD11, KCND2, KCNJ6, KCNT2, KCTD12, KCTD9, KIF13B, KIF20A, KIT, KLF11, KLF13, KLHDC8B, KMT2C, KRABD5, KRT9, KYNU, LAMA1, LAMA2, LAMA4, LCTL, LDB2, LEF1, LEPROTL1, LGI2, LHX2, LHX9, LIMS2, LIPH, LMX1B, LOXL4, LPAR5, LRATD1, LRATD2, LRIG1, LRP4, LRRC15, LRRC2, LRRC32, LRRC34, LRRC37A2, LRRC7, LRRC75A, LSM1, LUM, LUZP2, LVRN, LY6G5C, LZTS1, MAGEE1, MAK16, MAP1A, MAP3K8, MAP7, MAPT, MARCHF10, MATN2, MBD5, MBOAT1, MBP, MC4R, MC5R, MCF2L2, MED20, MEIOC, MEX3A, MFAP3L, MFAP4, MGAM, MMP19, MOXD1, MPV17L, MPZL3, MRAS, MSMO1, MSTN, MSX2, MT-ATP6, MT-ATP8, MT-CYB, MT1E, MX2, MYH2, MYLK, MYO7B, MYT1, NAA60, NANOS1, NAP1L5, NBPF11, NCAM2, NCAPG2, NCK2, NDRG1, NDRG2, NEO1, NEURL1B, NFATC2, NFIA, NGFR, NHLRC1, NKX2-2, NLGN1, NMB, NNT, NPAS2, NPY1R, NR4A3, NRK, NRN1, NRXN3, NTNG1, NXF3, NXNL2, NYNRIN, OAS1, OAS2, OAS3, OASL, OCIAD2, OSBPL10, OTUD7A, P2RX7, P4HA3, PABPC4L, PAG1, PALM3, PALMD, PAPLN, PAQR8, PARP12, PARP14, PARP9, PBK, PBX1, PCDH10, PCDH15, PCDH18, PCDHB10, PCDHB13, PCDHB14, PCDHB16, PCDHB2, PCDHB3, PCDHB7, PCDHB8, PCDHB9, PCDHGA12, PCDHGB2, PCDHGB3, PCDHGB7, PCSK9, PDE10A, PDE7B, PDGFC, PDGFD, PDLIM3, PDZD2, PGF, PHF21B, PHKA1, PIANP, PID1, PIEZO2, PITX2, PKNOX2, PKP2, PLA2R1, PLAAT4, PLCB1, PLEKHG4B, PLEKHG7, PLEKHS1, PLP1, PLPPR4, PLPPR5, PMEPA1, PMP22, PNMA2, POLH, POMK, POTEC, POU3F1, POU3F2, PPM1K, PPP1R1C, PPP1R3G, PPP2CB, PPP2R2A, PRDM1, PRKG1, PRSS12, PRSS23, PRSS3, PRTFDC1, PRUNE2, PSG1, PSG5, PSMG2, PTGFRN, PTGR3, PTGS1, PTGS2, PTK7, PTN, RAB11FIP1, RAB20, RAB30, RAB38, RAB39A, RAB3D, RAB6B, RABL3, RAET1E, RAET1G, RAP1GAP2, RASGRP3, RASL11B, RASSF5, RBFA, RBM24, RBP7, RBPMS, RCHY1, RETREG1, RGCC, RGS5, RHBDL2, RHOJ, RIGI, RNF157, ROBO1, ROR1, RSAD2, RTL8B, RTP4, RUMY3, RUNX1T1, RYR2, S1PR5, SACK1H, SALL2, SAMD9L, SARDH, SBSPON, SCG2, SCIN, SDC2, SDK1, SEC14L6, SEMA3E, SEMA5A, SEMA6A, SERPINB2, SERPINF1, SERPING1, SEZ6, SH3RF3, SH3TC2, SHISA2, SHROOM2, SHROOM3, SIPA1L2, SKAP1, SLC16A14, SLC16A4, SLC16A6, SLC16A9, SLC2A5, SLC38A4, SLC40A1, SMARCD3, SMIM19, SMPDL3B, SNTB1, SOX4, SP6, SPOCK1, SPOCK3, SPTLC3, SQOR, ST3GAL1, ST6GALNAC2, ST6GALNAC5, STAP2, STAT5A, STIP1, STK32B, STON2, STOX2, STX11, STXBP6, SULT1A1, SYCP2L, SYNE3, SYNPO2, TAS2R10, TBX15, TCAF1, TCF7, TEK, TENT5A, TEX19, TFR2, TGFBI, TGFBR2, THRB, THSD7B, TIMP2, TIMP3, TIPE2, TLL1, TLR3, TLR4, TM2D2, TMC6, TMEM130, TMEM140, TMEM229B, TMEM236, TMEM244, TMEM255A, TMEM47, TMEM81, TMPRSS15, TMSB15A, TMT1A, TNFAIP2, TNFSF12, TNFSF18, TOX, TP73, TRANK1, TRERF1, TRIM22, TRIM61, TRIML2, TSPAN12, TSPAN13, TTC39A, TTC9, TTI2, TTLL6, TUBA4A, TUBB2B, TWIST1, TWIST2, TXNL4A, UBXN8, ULK2, VCAM1, VEGFB, VGLL2, VWF, WIPF1, WNT5A, WWC3, XAF1, XIRP2, XPC, XPO4, XPO7, ZC4H2, ZFP92, ZKSCAN7, ZNF185, ZNF236, ZNF256, ZNF395, ZNF418, ZNF519, ZNF521, ZNF525, ZNF585A, ZNF597, ZNF608, ZNF610, ZNF662, ZNF71, ZNF778, ZNF813, ZNF860, ZNF880
